Paper: PMC11780257
Gene lists read by software from the paper's tables and supplementary files (Rummagene). Names were converted to human gene symbols, whatever the organism studied; row order is not kept.

Column: biol-2022-0998.nxml-Table_1-Protein_name
Genes (14): MGLL, SMARCA2, UQCRB, SMARCC2, AGPAT4, PCBD1, AKR1B10, RPTOR, AKR1B1, TLR3, NDUFB9, PRKG1, SRRM2, NDUFB5

Column: biol-2022-0998-sm.pdf-0-TCEAL9
Genes (33): PGAP1, TNFAIP3, SAMHD1, ZHX3, CPNE7, TAF6L, PHKA1, INO80, HLA-B, AKR1B10, TEP1, TSSC4, HLA-E, CAVIN3, VPS13C, PBK, LCP1, CROCC, MAML1, GPKOW, AKR1B1, MYO18A, TARBP2, SERPINB2, STOML1, UBR5, PRRC2B, CDCP1, MAN1C1, PRXL2A, CPSF4, CIP2A, TFAP2C

Column: biol-2022-0998-sm.pdf-1-Symbol
Genes (38): PECR, UBFD1, FHIP2A, SLC27A3, RRAD, NBR1, MICAL2, M6PR, MRTFA, SDCBP, ANPEP, HPCAL1, STRADA, COP1, HCLS1, LTBR, CPEB2, SLC38A2, ANXA3, GORAB, ISYNA1, GLCCI1, SLC43A3, PDE1C, FBXO32, CAPS, ARHGAP10, RPUSD2, CTPS2, FKRP, PRKG1, CHST2, SRBD1, FLCN, NFKBIE, IFITM3, SLC52A2, IRF2BPL

Column: biol-2022-0998-sm.pdf-2-Symbol
Genes (36): ARB2A, GCC1, TMED3, CLU, PHYH, SHCBP1, EPB41L3, CDH6, RECK, CCNDBP1, SBF1, TIPRL, GDPGP1, UBASH3B, ANKH, EXOC6B, C11orf24, MOB4, PHLDB2, SEPHS2, ACYP2, CCDC22, LRRC20, LGMN, ADAMTS1, EML3, SRRM2, NLGN1, DYM, RFLNB, TMTC2, HDDC3, PNPLA4, AGPAT4, SULF1, DENND3

Column: biol-2022-0998-sm.pdf-3-Symbol
Genes (36): SMC5, RIPK1, CLASP2, RPTOR, SUN2, NSMCE3, MIMS2, NIP7, ABHD11, ZBTB7A, N4BP1, CCN2, AFF4, RNF25, RTF2, TLR3, B9D2, DDX52, SGCD, NDUFB9, UBE2B, MCRS1, MVB12B, GIT1, GCAT, TOP2A, EML4, PITPNC1, SNX16, SLC25A25, SMARCC2, PTGFRN, PDK1, TMEM267, PRPF40A, STK32C

Column: biol-2022-0998-sm.pdf-4-Symbol
Genes (28): SPTAN1, PARP9, ECM2, MED1, COL7A1, PDCD1LG2, VCPKMT, CPQ, RNASET2, DHTKD1, SSH3, RLIM, HDGFL3, NCS1, SLC1A4, SERPINF1, ADISSP, SLC9D1, SLC39A10, SMARCA2, SNX18, DLG3, HSD17B11, NDUFB5, SLC7A6, DHX8, RCN2, SNAPC4
